Source: Rummagene, which extracts columns of genes from supplementary tables. Genes are given as human symbols even where the study used another organism, and not in the table's order.

Genes (18): IL13 IL4 CALCA IL15 IL3 TNF IL9 IL7 IL17A CCL5 CXCL10 CCL2 IL5 IL6 IL2 CXCL9 VEGFA IL10
Column: mbio.01130-24-s0003.xlsx-Fig_2C-Unnamed_1

Paper: PMC11253584
